Gene lists read by software from the paper's tables and supplementary files (Rummagene). Names were converted to human gene symbols, whatever the organism studied; row order is not kept.

Genes (264): ABCA13, ACVRL1, AGBL1, ALDH16A1, ALDH2, ALG5, AMZ1, ANKK1, ANO10, ARAP3, ARB2A, AREL1, ARHGAP15, ARID1B, ARL15, ASIC2, ASPH, ASTN2, ATP8A2, AUTS2, AVL9, B4GALNT4, BLTP1, BMERB1, BPTF, BRD3, CACNA1C, CACNA1E, CACNA2D3, CACNB2, CADPS2, CALN1, CAMK1D, CCDC178, CCDC71, CD40, CDH13, CDH18, CDH22, CDH9, CELF4, CHCHD3, CHD6, CHML, CHRNA4, CIRSR, CKS2, CNOT4, CNTN4, CNTN5, CNTNAP5, COP1, CPNE8, CSE1L, CSMD1, CTNNA3, CTNND1, CTTNBP2, CYP7B1, DCAF5, DCC, DGKB, DGKH, DLG2, DLST, DNAH11, DNAJB9, DOCK4, DRD2, ELAVL2, ELAVL4, EMCN, EMILIN3, EP300, ERBB4, ESR1, ESRRG, ETV1, ETV6, EXD3, EYS, FADS1, FADS2, FANCL, FARS2, FBH1, FCF1, FOXP1, FOXP2, FRAT2, FTO, FURIN, GABRB1, GIGYF2, GNAO1, GOLGA1, GOPC, GPC5, GPC6, GPM6A, GPR21, GPR27, GPX1, GRM5, GRM8, GTF2IRD1, HARS1, HARS2, HLA-B, HOGA1, HTT, IRF4, KCNIP4, KCNMB2, KDELR2, KIF1A, KIRREL3, KLC1, KLHDC8B, LAMB2, LDB2, LIN28B, LINGO1, LINGO2, LMO3, LRFN5, LRMDA, LRP1B, LRRK2, LSAMP, LUZP2, MACROD2, MAD1L1, MAGI1, MAML3, MAPK11, MARCHF1, MARK3, MEF2C, MEGF11, METTL16, METTL9, MGST1, MKRN1, MLEC, MPHOSPH9, MT1X, MYBPC3, MYT1, NAA11, NAV1, NAV3, NBAS, NCS1, NDFIP2, NDST3, NDUFAF3, NEGR1, NFIA, NKAIN2, NOS1, NPAS3, NPM1, NRDC, NRXN1, NTM, NTRK3, NXPH1, NYAP2, OPA1, OPCML, OPN3, OSBP2, PACRG, PAX5, PBRM1, PCDH9, PCDHA1, PCDHA2, PCDHA3, PCLO, PCYOX1L, PDE4B, PFDN1, PLCL2, PMFBP1, POFUT4, PPP3CC, PRKN, PRMT6, PSEN2, PTCH1, PTPRD, PTPRG, PTPRN2, RAB27B, RABGAP1, RANGAP1, RAPGEF4, RBFOX1, RERE, RFTN2, RIMS3, ROBO2, RSPH14, RSRC1, SAMD3, SAMD5, SCAMP1, SDK1, SEMA6D, SETBP1, SFMBT2, SGCD, SGCZ, SHANK2, SHISA6, SHISA9, SLC25A12, SLC39A13, SLC4A9, SLC7A5, SMYD3, SNX29, SORCS3, SOX5, SOX6, SP4, SPPL3, ST8SIA1, STK24, SUFU, TANK, TBCA, TCF4, TENM2, TENM3, THAP5, THRA, THSD7B, TMEM106B, TMEM161B, TMEM258, TRAF3, TSFM, TSPAN13, UBE3B, USH2A, XRCC3, YLPM1, ZBTB20, ZC3H7B, ZCCHC2, ZDHHC21, ZDHHC5, ZFHX3, ZFHX4, ZFYVE21, ZHX3, ZMAT2, ZMIZ1, ZMYM4, ZMYND8, ZNF197
Column: neurolint-17-00096.nxml-Table_A1-Ensembl_ID

Genes (268): ABCA13, ACVRL1, AGBL1, ALDH16A1, ALDH2, ALG5, AMZ1, ANKK1, ANO10, ARAP3, ARB2A, AREL1, ARHGAP15, ARID1B, ARL15, ASIC2, ASPH, ASTN2, ATP8A2, AUTS2, AVL9, B4GALNT4, BLTP1, BMERB1, BPTF, BRD3, CACNA1C, CACNA1E, CACNA2D3, CACNB2, CADPS2, CALN1, CAMK1D, CCDC178, CCDC71, CD40, CDH13, CDH18, CDH22, CDH9, CELF4, CHCHD3, CHD6, CHRNA4, CIRSR, CKS2, CNOT4, CNTN4, CNTN5, CNTNAP5, COP1, CPNE8, CSE1L, CSMD1, CTNNA3, CTNND1, CTTNBP2, CYP7B1, DCAF5, DCC, DGKB, DGKH, DLG2, DLST, DNAH11, DNAJB9, DOCK4, DRD2, ELAVL2, ELAVL4, EMCN, EMILIN3, EP300, ERBB4, ESR1, ESRRG, ETV1, ETV6, EXD3, EYS, FADS1, FADS2, FANCL, FARS2, FBH1, FCF1, FOXP1, FOXP2, FRAT2, FTO, FURIN, GABRB1, GALNT13, GIGYF2, GNAO1, GOLGA1, GOPC, GPC5, GPC6, GPM6A, GPR27, GPX1, GRM5, GRM8, GTF2IRD1, HARS1, HARS2, HLA-B, HOGA1, HTT, IRF4, KCNIP4, KCNMB2, KDELR2, KIF1A, KIRREL3, KLC1, KLHDC8B, LAMB2, LDB2, LIN28B, LINGO1, LINGO2, LMO3, LRFN5, LRMDA, LRP1B, LRRK2, LSAMP, LUZP2, MACROD2, MAD1L1, MAGI1, MAML3, MAPK11, MARCHF1, MARK3, MEF2C, MEGF11, METTL16, METTL9, MGST1, MKRN1, MLEC, MPHOSPH9, MT1X, MYBPC3, MYT1, NAA11, NAV1, NAV3, NBAS, NCS1, NDFIP2, NDST3, NDUFAF3, NEGR1, NFIA, NKAIN2, NOS1, NPAS3, NPM1, NRDC, NRXN1, NTM, NTRK3, NXPH1, NYAP2, OPA1, OPCML, OPN3, OSBP2, PACRG, PAX5, PBRM1, PCDH9, PCDHA1, PCDHA2, PCDHA3, PCLO, PCYOX1L, PDE4B, PFDN1, PLCL2, PMFBP1, POFUT4, PPP3CC, PRKN, PRMT6, PSEN2, PTCH1, PTPRD, PTPRG, PTPRN2, RAB27B, RABGAP1, RANGAP1, RAPGEF4, RBFOX1, RERE, RFTN2, RIMS3, ROBO2, RSPH14, RSRC1, SAMD3, SAMD5, SCAMP1, SDK1, SEMA6D, SETBP1, SFMBT2, SGCD, SGCZ, SHANK2, SHISA6, SHISA9, SLC25A12, SLC39A13, SLC4A9, SLC7A5, SMYD3, SNX29, SORCS3, SOX5, SOX6, SP4, SPPL3, ST8SIA1, STK24, SUFU, TANK, TBCA, TCF4, TENM2, TENM3, THAP5, THRA, THSD7B, TMEM106B, TMEM161B, TMEM258, TRAF3, TSFM, TSPAN13, UBE3B, USH2A, XRCC3, YLPM1, ZBTB20, ZC3H7B, ZCCHC2, ZDHHC21, ZDHHC5, ZFHX3, ZFHX4, ZFYVE21, ZHX3, ZMAT2, ZMIZ1, ZMYM4, ZMYND8, ZNF197, ZNF423, ZNF445, ZNF638, ZNF804A, ZNHIT1
Column: neurolint-17-00096.nxml-Table_A1-Gene_Symbol

Paper: PMC12196424
